Paper: PMC12887796
Source: Rummagene, which extracts columns of genes from supplementary tables. Genes are given as human symbols even where the study used another organism, and not in the table's order.

Column: BLOODA_ADV-2025-017463-mmc2.xlsx-Table2-Unnamed_3
Genes (51): A4GALT, ABCB6, ABCC1, ABCC4, ABCG2, ACHE, ACKR1, AQP1, AQP3, ART4, B3GALNT1, B4GALNT2, BCAM, BSG, CD109, CD151, CD177, CD36, CD44, CD55, CD59, CR1, EMP3, ERMAP, FCGR3B, FUT3, GATA1, GCNT2, GP1BA, GP1BB, GP9, GYPC, ICAM4, ITGA2, ITGA2B, ITGAL, ITGAM, ITGB3, KEL, KLF1, PIEZO1, PIGG, PRNP, RHAG, SEMA7A, SLC14A1, SLC29A1, SLC44A2, SLC4A1, SMIM1, XK

Column: BLOODA_ADV-2025-017463-mmc2.xlsx-Table4-Unnamed_2
Genes (13): ABO, ACHE, AQP1, ART4, BCAM, CD55, CR1, ERMAP, HPSE, ICAM4, KEL, SLC14A1, SLC4A1

Column: BLOODA_ADV-2025-017463-mmc2.xlsx-Table4-Unnamed_3
Genes (21): ABO, ACHE, ACKR1, AQP1, ART4, BCAM, CD44, CD55, CR1, ERMAP, GYPA, GYPB, ICAM4, ITGA2, ITGB3, KEL, RHCE, RHD, SLC14A1, SLC4A1, SMIM1

Column: BLOODA_ADV-2025-017463-mmc2.xlsx-Table5-Unnamed_2
Genes (39): A4GALT, ABCB6, ABCC1, ABCC4, ABO, ACHE, AQP1, AQP3, ART4, B4GALNT2, BCAM, BSG, C4A, C4B, CD151, CD36, CD44, CD55, CR1, EMP3, ERMAP, FUT1, FUT2, GBGT1, GYPA, GYPB, GYPC, KEL, KLF1, PIEZO1, PIGG, PRNP, RHCE, RHD, SEMA7A, SLC14A1, SLC44A2, SLC4A1, XG

Column: BLOODA_ADV-2025-017463-mmc2.xlsx-Table6-Unnamed_1
Genes (30): A4GALT, ABCC1, ABO, ACHE, AQP1, AQP3, ART4, B3GALNT1, BCAM, BSG, CD151, CD36, CD55, CD59, CR1, ERMAP, GATA1, ICAM4, KEL, KLF1, PIGG, RHAG, SEMA7A, SGCG, SLC14A1, SLC29A1, SLC44A2, SLC4A1, XG, XK

Column: BLOODA_ADV-2025-017463-mmc2.xlsx-Table7-Unnamed_1
Genes (30): A4GALT, ABCC1, ABO, ACHE, AQP1, AQP3, ART4, B3GALNT1, BCAM, BSG, CD151, CD55, CD59, CR1, ERMAP, FUT1, GATA1, ICAM4, KEL, KLF1, PIGG, RHAG, SEMA7A, SGCG, SLC14A1, SLC29A1, SLC44A2, SLC4A1, XG, XK

Column: BLOODA_ADV-2025-017463-mmc2.xlsx-Table7-Unnamed_2
Genes (47): A4GALT, ABCB6, ABCC1, ABCC4, ABCG2, ABO, ACHE, ACKR1, AQP1, AQP3, ART4, B3GALNT1, B4GALNT2, BCAM, BSG, CD151, CD44, CD55, CD59, CR1, EMP3, ERMAP, FUT1, FUT2, FUT3, GATA1, GBGT1, GCNT2, GYPA, GYPB, GYPC, ICAM4, KEL, KLF1, PIEZO1, PIGG, PRNP, RHAG, RHCE, RHD, SEMA7A, SLC14A1, SLC29A1, SLC44A2, SLC4A1, SMIM1, XK

Column: BLOODA_ADV-2025-017463-mmc2.xlsx-Table8-Unnamed_1
Genes (23): A4GALT, ABCC1, AQP1, B4GALNT2, BCAM, C4A, C4B, CD44, CR1, ERMAP, FCGR3B, GP1BA, GYPA, GYPB, GYPC, ITGA2, ITGAL, ITGAM, PIEZO1, PIGG, PRNP, RHCE, RHD

Column: BLOODA_ADV-2025-017463-mmc2.xlsx-Table11-Unnamed_4
Genes (48): A4GALT, ABCB6, ABCC1, ABCC4, ABCG2, ABO, ACHE, ACKR1, AQP1, AQP3, ART4, B3GALNT1, B4GALNT2, BCAM, BSG, C4A, C4B, CD151, CD36, CD44, CD55, CR1, EMP3, ERMAP, FUT1, FUT2, FUT3, GATA1, GBGT1, GCNT2, GYPA, GYPB, GYPC, ICAM4, KEL, KLF1, PIEZO1, PIGG, PRNP, RHAG, SEMA7A, SLC14A1, SLC29A1, SLC44A2, SLC4A1, SMIM1, XG, XK

Column: BLOODA_ADV-2025-017463-mmc2.xlsx-Table11-Unnamed_5
Genes (29): A4GALT, ABCC1, ABO, ACHE, AQP1, AQP3, ART4, B3GALNT1, BCAM, BSG, CD151, CD36, CD55, CD59, CR1, ERMAP, FUT1, ICAM4, KEL, PIGG, RHAG, SEMA7A, SGCG, SLC14A1, SLC29A1, SLC44A2, SLC4A1, XG, XK
